Paper: PMC12363528
Source: Rummagene, which extracts columns of genes from supplementary tables. Genes are given as human symbols even where the study used another organism, and not in the table's order.

Column: KRNB_A_2544440_SM9101.xlsx-Table_S4-C10orf54
Genes (12): CCL16 B2M GPR146 HLA-E DDX4 CD40 IDO1 BTLA PRF1 CD2 CXCL10 CCL5

Column: KRNB_A_2544440_SM9101.xlsx-Table_S4-CD274
Genes (11): TPO LAG3 SELP PLAT HLA-A CD58 GZMA VSIR IFIT1 CD226 CD19

Column: KRNB_A_2544440_SM9101.xlsx-Table_S4-LGALS9
Genes (11): CD70 CCND1 AHR CD8B IFIT2 CD27 TGFBR2 CTLA4 TAP1 HLA-C CD160

Column: KRNB_A_2544440_SM9101.xlsx-Table_S4-PDCD1LG2
Genes (8): CXCL10 LGMN CD244 TNFRSF9 CXCL2 CD28 IFIT3 ICOSLG

Column: KRNB_A_2544440_SM9101.xlsx-Table_S4-PVRL3
Genes (9): ICOS HLA-DQB1 CCL14 CXCL13 CD40LG CD274 IRF7 PLAUR SLAMF1

Column: KRNB_A_2544440_SM9101.xlsx-Table_S4-Unnamed_7
Genes (9): CTLA4 CXCL9 ISG20 ICOS CD80 TNFSF14 TGFBR3 AIM2 HLA-DQB2

Column: KRNB_A_2544440_SM9101.xlsx-Table_S4-Unnamed_8
Genes (9): SLAMF1 TNFSF15 MX1 HLA-DQA2 PDCD1LG2 HAVCR2 GNLY IL11RA MMP7

Column: KRNB_A_2544440_SM9101.xlsx-Table_S4-Unnamed_9
Genes (9): MX2 HLA-DQA1 CCL11 GZMB LAG3 ICAM1 TNFSF18 TNFRSF18 TIGIT

Column: KRNB_A_2544440_SM9101.xlsx-Table_S4-Unnamed_10
Genes (9): RSAD2 TNFRSF25 IFNG HLA-A MX2 TNFSF4 CD70 IL4I1 LAIR1

Column: KRNB_A_2544440_SM9101.xlsx-Table_S4-Unnamed_11
Genes (9): TIGIT TNFRSF4 TNFSF10 IL33 TNFSF9 CXCL9 TNFSF8 IL12A HLA-DMA

Column: KRNB_A_2544440_SM9101.xlsx-Table_S4-Unnamed_12
Genes (7): TNFSF9 ANXA1 TNFRSF8 HLA-DOB CXCL12 IL12B ICOSLG

Column: KRNB_A_2544440_SM9101.xlsx-Table_S4-Unnamed_13
Genes (6): CXCL10 IRF1 HLA-DRB1 TNFRSF9 KIR3DL1 TLR2

Column: KRNB_A_2544440_SM9101.xlsx-Table_S4-Unnamed_14
Genes (6): TNFSF14 HFE CD86 PRF1 BMPER PLA2G2D

Column: KRNB_A_2544440_SM9101.xlsx-Table_S4-Unnamed_15
Genes (5): STAT1 BMP8A PDCD1 ITGA2 HLA-B

Column: KRNB_A_2544440_SM9101.xlsx-Table_S4-Unnamed_16
Genes (5): HLA-DRB5 CXCL11 TBX21 LAIR1 MX1
